Paper: PMC9207365
Gene lists read by software from the paper's tables and supplementary files (Rummagene). Names were converted to human gene symbols, whatever the organism studied; row order is not kept.

Column: CAS-113-2034-s007.xlsx-SLC_Family-Gene
Caption: the TKOv3 sgRNA library. From a list of genes selected in this screen (Data **S1**)  Data S1  Click here for additional data file
Genes (21): SLC38A2, SLC25A3, SLC2A10, SLC22A5, SLC2A1, SLC39A10, SLC13A2, SLC12A2, SLC19A1, SLC3A2, SLC6A13, SLC47A1, SLC34A3, SLC6A17, SLC29A2, SLC6A8, SLC31A1, SLC39A5, SLC4A7, SLC20A2, SLC11A1

Column: CAS-113-2034-s006.doc-0-Name
Caption: the values detected for GAPDH. Primers used for quantitative RT‐PCR are described in Table **S1**  Table S1  Click here for additional data file
Genes (5): GAPDH, BBC3, GADD45A, PMAIP1, XPR1
